Source: Rummagene, which extracts columns of genes from supplementary tables. Genes are given as human symbols even where the study used another organism, and not in the table's order.

Genes (598): COP1 SOCS5 RNF150 TRIM59 ZBTB32 TRIM8 KLHL20 KLHL18 PCGF2 ASB7 BTBD9 KLHL40 G2E3 TRIM46 KCNA1 FBXO28 MDM2 PCGF5 FBXO36 ZNF598 ZBTB2 PRPF19 MYLIP FBXW11 RNF152 TULP4 ZBTB26 RAB40A TRIM4 FBXO34 RNF133 HLTF MARCHF5 RNF128 KLHL22 MARCHF7 DTX2 KCTD20 TRIM40 SOCS7 TRIM22 RAPSN BACH1 TRAF2 PML KCTD14 BTBD1 RNF175 TRIM67 TRIM58 ZNRF2 KCTD21 TRIM38 TRIM9 FBXL13 KCNC3 RNF115 KCND2 KCTD9 KLHL21 HERC2 FBXO10 CGRRF1 UBR3 KCTD15 FBXW2 KLHL41 RNF40 DCST1 KCNS3 RHOBTB2 ZFAND3 ZBTB6 MID1 RNF215 KLHL14 TRIM11 BTRC RNF183 KLHL34 FBXO31 BTBD10 TRIM49 TRIML1 ZNRF4 NHLRC1 RNF44 BARD1 TRIM5 RNF182 KCNB2 TRIM39 FBXL5 HIC2 RNF213 RNF14 CDC20 FBXL18 MKRN1 KCNS1 TRIM73 ABTB2 RNF43 MAP3K1 ZBTB38 BTBD3 ASB10 RING1 ASB17 ZBTB14 RNF207 KLHL30 SHPRH RNF157 KCTD3 KLHL5 ZBTB41 TRIM21 FANCL KLHL17 ENC1 ZBTB9 ZFPL1 RNF114 MARCHF3 RNF212 KCNC4 KCND3 NSMCE1 ASB18 CNOT4 OTUD7B ZBTB24 SHKBP1 FBXL3 RNF214 FBXO2 ZBTB45 FBXL8 RNF34 FBXW5 FBXO33 RNF7 TRAF7 TRIM51 TRIP12 FBXO42 BTBD8 ZBTB12 MEX3A RNF170 PCGF6 ZBTB4 ARIH1 UBR1 RNF121 TOPORS ANAPC11 PEX10 AREL1 KCTD5 HUWE1 SIAH1 ATRX TRIM55 KCNG3 BTBD2 ZBTB10 TRIM13 KBTBD4 KCNA7 FBXO44 RNF130 UBR5 ZBTB46 RNF166 CBL PJA2 KLHL38 ASB14 UBE3D ASB11 KCNA5 RHOBTB1 FBXO30 SIAH2 TRIM72 FBXO11 FBXO16 ASB6 TRAF3 FBXL12 KCNRG PDZRN4 TRIM42 TRIM69 FBXO17 BRCA1 TRIM33 KLHL1 SH3RF1 FBXO41 KLHL24 RNF31 FBXO21 TRIM60 UHRF1 MSL2 ASB3 RNF187 DTX1 KEAP1 TRIM3 TRIM27 ZBTB17 KCNC1 HECTD3 TRIM31 IBTK FBXO5 MEX3B ZFAND4 HECW2 NOSIP UBR2 ASB15 RSPRY1 CCIN RNF217 RNF20 DTL RBBP6 MARCHF1 RNF167 ASB8 BIRC2 ZBTB8A TRAIP HERC5 WSB1 TRIM74 RNF38 KCNA3 HERC3 RFPL3 RBX1 LONRF1 SLX4 RFPL1 SPSB3 FBXO25 TRIM48 HECW1 XIAP MARCHF10 CCNB1IP1 KCNC2 CBLL1 RC3H1 CBLL2 OTUD7A KLHL23 FBXL4 ZBTB37 SPSB2 CPSF1 FBXL15 KCTD1 KCTD17 RNF24 FBXO27 RNF169 RNF145 TRAF4 KLHL8 ASB4 KLHL11 MYNN TRIM64 ZBTB7C RNF39 ZBTB5 KBTBD7 DTX4 BFAR OSTM1 RNF168 RFFL NEURL1 FBXO6 RNF146 KCTD16 MIB1 SPSB1 MID2 KCTD4 PEX12 KLHL3 FBXL20 TTC3 KLHL31 TNFAIP3 UBR4 ZBTB44 RFPL4B LNX2 FBXL16 ZBTB7A SMURF2 RNF2 RNF13 ZBTB20 FBXO8 TRIM15 ASB13 GZF1 RNF135 PELI1 KCND1 CISH MARCHF6 FBXL7 RNF186 HERC6 NEURL3 RICTOR UBE3C RAD18 TRIM75 FBXO46 ZBTB39 RNF151 NFXL1 RNF19B ZBTB22 ZBTB18 MYCBP2 KLHL26 RLIM MDM4 RCBTB1 KLHL42 RNF5 RNF149 RNF126 LONRF3 RNF113B MNAT1 AMFR RNF181 ZBTB3 RNF8 HECTD1 ZNRF1 ZBTB33 BRAP ZBTB49 ZBTB21 WWP1 KLHL12 TRIM35 WWP2 KLHL29 HIC1 KBTBD3 ZBTB7B CUL1 UBE3B ARMC5 VHL NFX1 ZSWIM2 DTX3L FBXO32 WDSUB1 ARK2C KLHL28 SYVN1 SF3B3 SOCS6 FBXL14 FBXW8 ANKFY1 TRIM17 FBXO22 TRIM43 LRSAM1 RNF144A UBOX5 HECTD2 RAG1 ANKIB1 ELOA ZBTB48 FBXO15 CDH1 SOCS3 ZBTB43 NEDD4 BCL6 ZBTB11 RCBTB2 RNF32 VPS11 MARCHF4 KLHL13 HERC1 LONRF2 FBXL2 CBLC NACC2 UNK RNF4 CBLB BTBD6 RNF141 TRIM56 TRIM65 FBXO38 KLHL27 VPS8 RNF113A TRAF6 TRIM36 RAB40C MARCHF2 KCNA4 TRIM63 SPOP MEX3C RABGEF1 RNF185 DPF1 MKRN3 PDZRN3 UBE4A TRIM62 TRIM50 RNF125 SOCS1 UBE4B KCTD2 KLHL6 KCNV1 PRKN TRIM52 KBTBD8 RNF41 KLHL15 KLHL25 RNF6 ZFAND5 RNF26 TRIM54 KCTD6 KDM2A BIRC3 KCTD13 IVNS1ABP ZNRF3 ZBTB1 PHF7 RNF139 NSD2 RC3H2 RFPL4A ARIH2 FBH1 CCNF KCTD8 KLHL32 NEDD4L RNF144B RNF138 BMI1 KCNG1 LNX1 SMURF1 LTN1 PATZ1 TRIM7 KLHL7 TRIM23 DDB1 FBXO9 MIB2 SPSB4 CHFR TRIM61 HERC4 UBR7 FBXW7 TRIM25 KCTD12 ZBTB25 RNF10 KBTBD6 MEX3D TRIM68 BACH2 MARCHF9 TRIM24 MARCHF8 RNF148 ZBTB16 TRIM34 KLHL10 RNF17 TRAF5 LZTR1 FBXO45 HACE1 RNF112 GAN FBXW4 RNF122 KDM2B ASB5 SOCS4 ABTB3 KCTD10 KCNA10 UHRF2 LGALS3BP VPS18 BCL6B VPS41 TRIM47 KCTD7 RNF103 FBXL6 RNF111 RCHY1 FBXO7 KBTBD2 PJA1 RHOBTB3 TNFAIP1 ASB16 SOCS2 FBXO3 SH3RF2 BTBD7 RNF123 FBXO4 TRIM10 STUB1 KCNA6 ASB2 DTX3 KBTBD12 PPIL2 TRIM6 RFWD3 PCGF1 RNF216 NACC1 SKP2 ABTB1 MKRN2 ZBTB40 DZIP3 RNF208 TRIM45 NEURL2 FBXO24 ITCH ZFAND6 PCGF3 RBCK1 KCNA2 TRIM37 KBTBD11 RNF25 MGRN1 UBE3A TRIM28 TRIM32 KCNB1 KLHL4 RNF11 ASB9 KCNS2 TRIM41 ZBTB35 GMCL1 TRIM26 RNF19A PEX2 GTF2H2 KLHL9 RNF180 BIRC7 RAB40B WSB2 FBXO40 TRIM2 MUL1
Column: 41467_2022_29722_MOESM3_ESM.xlsx-Supplementary_Data_5-Supplementary_Data_5_Preliminary_screening_of_the_E3_candidates_targeting_ERRα_Related_to_Supplementary_Fig_4a
Caption: a modest overlap, indicating that loss of ERRα reprograms the insulin-responsive transcriptome (Supplementary Fig. **1**)  Supplementary Data 1

Genes (208): ZBTB48 UBR4 ZBTB40 KLHL41 RBX1 PCGF5 FBXL14 BTBD1 RNF7 RHOBTB1 HIC1 BCL6 FBXO28 RNF44 MUL1 KLHL5 RNF128 HECW1 ZBTB17 ZBTB12 BACH1 TRIM58 HECTD1 KLHL21 ASB8 RNF166 PEX2 FBXO40 KCTD20 RNF141 FBXO34 HERC2 BTBD6 ZFAND3 ENC1 FBXW5 KCTD16 TRIM24 KCTD9 TRAF3 TRIM7 RHOBTB3 ARMC5 RING1 RNF181 RNF103 KLHL25 SOCS3 RC3H1 KBTBD2 PCGF2 BTBD2 TRIM47 NOSIP FBXO15 WSB2 LNX2 ASB18 ZBTB46 UBE4B SPSB4 KCTD1 SHKBP1 TRAF6 MYNN KEAP1 RNF11 TRIM11 TRIM56 RCBTB2 IVNS1ABP ZFAND6 SOCS1 LZTR1 FBXO36 RAPSN TRIM26 RFFL TOPORS MGRN1 MDM2 ZBTB1 MARCHF2 ZNRF3 FBXO22 PDZRN3 GAN RNF20 TRIM25 MAP3K1 UBR7 TRIP12 TRIM2 PATZ1 RNF138 FBXO4 TRIM33 RNF139 ZBTB24 FBXO6 RNF182 BARD1 SOCS2 FBXW7 TRIM67 HERC6 SOCS5 WWP1 KLHL24 ZBTB2 ASB2 RNF130 MARCHF10 CISH CBLC FBXW2 ASB6 ZNRF2 MIB2 FBH1 FBXO5 PRPF19 RNF135 ELOA RNF111 ABTB3 TRIM40 RFWD3 FBXL18 RNF14 CCIN KCTD17 TRAF2 TRIM15 TRIM27 FBXO3 TRIM38 KCNA2 DDB1 RNF125 ABTB1 ABTB2 DTX4 ITCH PEX10 SOCS7 RCBTB1 NFXL1 KBTBD6 ZBTB7B PCGF3 TRIM50 HERC4 BRAP KCNC1 BIRC3 FBXO33 BRCA1 KLHL22 ZBTB7A WSB1 ZNRF1 DTX3 KLHL12 RNF152 FBXO9 TRIM62 STUB1 ZBTB9 TRIM37 KCNA5 KLHL26 KCTD6 RHOBTB2 UBE4A RNF4 NEDD4L BFAR FBXO44 RNF170 FBXL12 NFX1 KCTD13 OSTM1 SMURF1 BIRC7 ZBTB14 TRIM63 SOCS4 FBXO21 RNF185 ZNRF4 VPS8 ZBTB39 FBXO2 ZBTB45 ZBTB7C RNF214 AMFR ZBTB43 WDSUB1 CDH1 RNF169 FBXO31 KLHL31 RABGEF1 ASB16 TRIM17
Column: 41467_2022_29722_MOESM3_ESM.xlsx-Supplementary_Data_5-Unnamed_1
Caption: a modest overlap, indicating that loss of ERRα reprograms the insulin-responsive transcriptome (Supplementary Fig. **1**)  Supplementary Data 1

Genes (445): ZNRF4 KLHL9 BIRC2 SMURF2 MARCHF7 RNF10 LONRF1 KLHL1 KLHL4 ASB17 RNF145 FBXL15 FBXO36 WSB1 NSD2 ENC1 HECTD2 ITCH RCBTB1 SPSB4 ASB5 PRPF19 DTX1 RC3H1 CBLC RNF149 UBR2 SOCS3 KLHL18 ZBTB9 ZBTB33 TRIM33 UBE3B ZBTB32 SOCS4 RNF103 SOCS6 SMURF1 TRIM69 RNF135 NSMCE1 KBTBD3 FBXO4 RNF182 RNF123 KLHL22 COP1 ZBTB35 KCTD1 FBXO5 WDSUB1 PML KLHL15 TRIM13 PELI1 ASB4 LRSAM1 SF3B3 MID1 FBXL14 FBXW2 KCTD5 HERC3 HECW1 RNF6 RABGEF1 AMFR ANAPC11 CBLL2 NEDD4 ZBTB5 FBXO32 RNF128 UBR7 UHRF2 MYNN ZBTB48 TULP4 BCL6 TRIM37 WSB2 FBXO25 BACH1 FBXL4 PRKN RNF125 RNF181 CBL ZBTB45 RNF25 KLHL10 KLHL29 PCGF3 RCHY1 TRIM17 ZBTB43 TRIM23 ELOA MUL1 UBE3C KBTBD8 RAB40A TRIM36 FBXW5 TRIM58 RBBP6 KLHL34 RNF133 ASB16 TRAF2 ZBTB6 ZBTB24 RNF166 TRIM25 FBXO3 VPS11 ATRX MGRN1 DTX3L NOSIP UNK ASB7 SKP2 ASB11 TRIM62 OTUD7A PCGF2 UBE3A HUWE1 DDB1 MIB1 KLHL28 ZBTB7B ZNRF3 TRIP12 TRAF7 RNF8 TRIM5 KLHL11 BTBD6 NFXL1 TTC3 KLHL24 TRIM52 SH3RF1 RNF169 BIRC7 FBXL6 GZF1 ARK2C HERC5 ZBTB7A TRIM9 FBXO7 TRIM63 RC3H2 ZBTB37 ZBTB44 IVNS1ABP RNF208 TRIM31 FBXW11 ZBTB39 KBTBD2 FBXW4 BRCA1 BMI1 RNF122 RING1 FBXO24 TNFAIP1 RNF34 TRIM40 TRIM67 RNF185 RNF130 SPSB3 ABTB3 SHPRH KBTBD4 CBLL1 BIRC3 RNF213 ZBTB16 FBXO33 RNF152 NFX1 CDC20 TRAIP GAN MDM2 ZBTB2 ABTB2 BARD1 KCTD13 BTBD9 DPF1 KLHL31 RNF43 MID2 ZNRF1 BTBD2 SYVN1 MARCHF1 SOCS7 RAB40C SPSB2 FBXO8 FBXW8 CPSF1 OTUD7B TRIM32 RNF139 KLHL32 HECW2 TRIM11 TRAF5 FBXO15 RNF5 RNF20 HLTF RAB40B RNF146 BFAR MARCHF2 IBTK TRIM8 PCGF1 WWP2 ZBTB17 TRIM72 KLHL14 LZTR1 TRIM28 ASB3 TRIM41 MARCHF8 KLHL21 RNF187 ZNRF2 UBE3D HIC2 KLHL25 TRIM39 MIB2 ZBTB22 CDH1 GMCL1 MARCHF3 CBLB TRIM56 RFFL SIAH1 HERC4 KCTD2 UBR4 ASB10 KLHL26 VHL ZBTB3 GTF2H2 ZBTB10 BRAP RNF113A FBXO22 SOCS1 ASB9 ZBTB7C FBXL3 CCNF DTX3 MARCHF4 RICTOR TRIM22 RNF126 CHFR ZBTB46 RNF170 ZBTB4 PJA1 SPSB1 FBXO40 UBE4B RNF111 FBXO11 ASB13 RNF180 UBR1 HECTD1 TRIM15 RBCK1 RNF151 HIC1 FBH1 TRIML1 RNF11 ZFPL1 MDM4 KLHL5 TOPORS FBXO9 STUB1 RNF31 TRIM68 HERC2 ARIH2 NEURL2 FBXO2 MARCHF6 RNF44 ZSWIM2 FBXO45 CISH ASB6 ASB15 DTX2 HACE1 SIAH2 RNF168 ASB8 RNF24 KLHL30 ZBTB1 PATZ1 PEX12 RNF2 KCTD17 KLHL3 KLHL7 RNF175 TRIM6 ASB18 UBE4A PPIL2 TRIM2 KLHL12 TRIM26 TRIM34 FBXO10 PDZRN3 ZBTB12 ZBTB38 MKRN3 SPOP RNF113B MYLIP RNF7 ZBTB20 RAG1 BTBD3 KLHL17 CNOT4 PCGF6 ASB2 MYCBP2 KLHL23 MKRN1 HERC6 FANCL XIAP ZBTB26 ZBTB25 RNF138 RBX1 TRIM24 BTBD1 MARCHF9 NHLRC1 KLHL27 FBXL8 BTBD10 KLHL13 ZBTB41 ASB14 FBXL7 RNF212 FBXO30 RNF41 DTX4 TRIM27 SOCS5 KCTD20 CCNB1IP1 RNF38 BACH2 BTBD8 TRIM38 FBXL5 TRIM3 PDZRN4 ANKIB1 TRAF4 NEDD4L MAP3K1 FBXO6 TNFAIP3 RNF121 RNF14 FBXO21 PCGF5 KBTBD6 ZBTB11 SOCS2 UBOX5 UBR5 KLHL8 MNAT1 KCTD10 MARCHF10 RNF13 FBXL12 WWP1 SH3RF2 LNX1 RAD18 RFWD3 RNF40 KBTBD7 ARIH1 HERC1 BCL6B KBTBD11 RNF141 ZBTB40 RNF4 KEAP1 UHRF1 TRIM4 DZIP3 FBXO31 TRAF6 FBXL2 FBXW7 TRIM21 HECTD3 CCIN RNF167 CUL1 PJA2 MARCHF5 MKRN2 TRAF3 KLHL20 BTRC ABTB1
Column: 41467_2022_29722_MOESM3_ESM.xlsx-Supplementary_Data_5-Unnamed_2
Caption: a modest overlap, indicating that loss of ERRα reprograms the insulin-responsive transcriptome (Supplementary Fig. **1**)  Supplementary Data 1

Genes (475): ZFPL1 LONRF1 DTX3L SIAH2 FBXO9 XIAP OSTM1 CBLC TRIML1 RNF10 CUL1 ANKIB1 FBXO15 DTX1 RNF208 CBL CNOT4 KLHL26 KLHL41 TRIM47 WDSUB1 BTBD3 RNF149 ZNRF2 RNF31 RNF139 TRIM52 KBTBD3 BRAP WSB1 RNF8 ZBTB32 NEDD4L BCL6 TRIM24 VPS8 SPSB3 TRIM11 UBOX5 ARIH2 TRIM58 TRAF4 MID1 BTRC UBE3A FBXO10 ZBTB39 MYLIP HUWE1 FBXL4 FBXO31 ASB6 ZBTB44 FBXW4 MYNN KCTD16 RING1 SOCS1 RC3H2 KCTD13 FBXL14 PRPF19 ARK2C KLHL10 TRIM3 FBXO24 KCTD17 FBXO30 RNF34 RNF130 RNF166 ASB5 ABTB2 GZF1 SOCS6 ASB11 ASB15 RNF214 DTX2 MARCHF1 ZBTB37 FBXO2 NEURL2 RNF152 TRIM15 UNK NOSIP ASB2 ZBTB4 ZBTB46 OTUD7B ZBTB17 SHPRH ZFAND3 ZBTB16 RNF168 KBTBD11 MARCHF6 UBR7 FBXO3 BRCA1 CDC20 SPOP ANAPC11 GAN ZBTB11 ZBTB45 CCIN KLHL30 KCTD9 BTBD1 KBTBD4 TRIM63 TULP4 UBE3C HERC3 BACH2 FBXO40 FBXO6 ZBTB24 TRIM67 MARCHF10 FBXL8 RNF5 TRIM8 CISH RNF103 FBXO44 ASB9 RNF43 TRIM22 CDH1 PCGF3 RHOBTB2 SOCS5 CCNF RNF187 RC3H1 TRIM13 ZFAND6 FBXO8 TRIM5 SHKBP1 SPSB2 FBXL15 GMCL1 ASB16 TRIM9 RAPSN NEDD4 FBXW5 PCGF1 HIC2 HECTD1 MUL1 ZBTB1 SOCS2 RCHY1 IVNS1ABP RNF170 ZBTB26 FBXO11 HERC6 LRSAM1 TRIM28 ASB17 KLHL22 FBXW2 KLHL8 BFAR ZBTB22 RNF146 RFFL PML TOPORS TRIM33 ASB3 MARCHF7 ZSWIM2 HECTD3 TRIM2 SOCS4 FBXO36 ZBTB20 ZBTB6 PCGF5 KLHL9 ZBTB43 ASB4 RHOBTB3 SIAH1 PATZ1 RNF113A RNF2 KBTBD8 TRIM68 ZBTB7A NFXL1 FBXO7 RNF20 WSB2 KLHL15 NFX1 FBXO34 RNF145 VHL RNF128 RNF213 SYVN1 UHRF2 BARD1 ZBTB41 KLHL12 CBLL1 MARCHF3 BTBD10 TRAF7 KCTD20 KLHL24 RNF14 TRIM31 KLHL5 SF3B3 RNF25 RCBTB2 RNF126 MIB2 MID2 FBXL6 ENC1 PEX12 HERC4 UBE3B TRIM25 KLHL25 ZBTB9 TRIM69 GTF2H2 RNF123 RNF167 FBXO22 BMI1 TRIM17 ZBTB3 MDM2 TRIM40 TRAIP HERC1 ZBTB10 TRIM72 TRIM21 SKP2 MARCHF9 TRIP12 RCBTB1 BTBD8 SPSB4 MGRN1 FBXO45 CCNB1IP1 BCL6B ABTB1 DDB1 ASB13 RNF151 MAP3K1 MARCHF2 BTBD9 RICTOR OTUD7A KLHL32 KBTBD2 TRIM50 IBTK FANCL MARCHF8 TTC3 DTX4 RBCK1 RNF38 CBLL2 MKRN1 SPSB1 PEX10 STUB1 ZBTB33 RNF181 ZBTB12 SMURF1 FBXO33 RNF138 HLTF HIC1 ZBTB7B PCGF6 TNFAIP1 RNF6 COP1 PJA2 TRIM56 RNF185 RNF175 FBXL7 NSMCE1 MKRN2 PDZRN3 ZNRF1 KCTD1 KBTBD7 RHOBTB1 KBTBD6 RNF121 TRIM37 LZTR1 MYCBP2 ZBTB14 HECTD2 ASB8 RBX1 LNX2 RAB40A KEAP1 MIB1 KLHL20 RNF122 HACE1 ZNRF3 FBXL5 TRIM39 FBXO4 FBXW7 RFWD3 KLHL21 ZBTB48 MNAT1 DZIP3 TRIM62 SH3RF2 UBR4 RNF24 SMURF2 FBXO25 UBR5 KCNC1 DPF1 KLHL34 BIRC2 ZBTB5 TRIM27 MKRN3 TRIM4 BIRC3 KLHL7 ARMC5 ITCH ZBTB25 RNF133 KLHL17 RNF44 ELOA KCNA2 WWP2 ZBTB2 NHLRC1 ZBTB40 ABTB3 KCTD5 RNF41 ASB7 RNF135 TRIM34 HECW1 ZBTB7C TRIM26 RNF182 RNF141 VPS11 DTX3 UBE3D UHRF1 HECW2 KLHL18 FBXL2 MARCHF4 TRIM6 PPIL2 PDZRN4 SH3RF1 FBXO32 KLHL28 BTBD2 TRIM7 KLHL1 HERC5 RNF7 KLHL3 RNF125 MARCHF5 KLHL13 FBXO5 BTBD6 TRAF2 KLHL4 TRIM41 PRKN CHFR RNF169 WWP1 FBXL18 KLHL11 RNF13 PCGF2 RAB40B RBBP6 SOCS3 ASB18 RNF113B TRAF5 UBE4A CBLB FBXL3 ASB14 UBR2 RNF180 ZBTB38 RNF11 TRAF6 FBXO21 RNF212 ZBTB35 RNF4 PJA1 KLHL31 ARIH1 BIRC7 FBXL12 LNX1 TRIM36 RAG1 KLHL27 TRAF3 NSD2 RAD18 KLHL14 FBXO28 UBE4B UBR1 KCTD2 PELI1 ATRX BACH1 TRIM38 TRIM23 ZNRF4 KCTD6 KLHL29 SOCS7 FBXW11 CPSF1 KLHL23 ASB10 FBH1 RNF40 KCTD10 RAB40C FBXW8 KCNA5 TNFAIP3 AMFR MDM4 RNF111 TRIM32 PEX2 RABGEF1 HERC2
Column: 41467_2022_29722_MOESM3_ESM.xlsx-Supplementary_Data_5-Unnamed_4
Caption: a modest overlap, indicating that loss of ERRα reprograms the insulin-responsive transcriptome (Supplementary Fig. **1**)  Supplementary Data 1

Genes (244): SOCS3 XIAP ASB4 PEX10 ZBTB37 MKRN2 UBE3B TRIM15 FBXL2 ZBTB44 ASB17 TRIM52 SHKBP1 FBXO3 UBOX5 CBLC KCNA5 FBXO11 NHLRC1 RNF43 PRPF19 FBXO15 RNF152 TRAF3 RNF14 RHOBTB2 ASB2 FBXW7 SMURF1 FBXO22 LRSAM1 KLHL26 COP1 ZBTB45 TRAF4 ZBTB9 FBXL15 MYNN VHL LNX2 BTBD1 ASB10 RNF25 RNF133 BACH1 GTF2H2 ASB16 RNF213 RNF126 RING1 WSB2 HERC4 KBTBD2 RNF139 DTX3 TRAF2 RCBTB2 KLHL34 TRIM50 GMCL1 BIRC7 MGRN1 KLHL10 ASB11 SIAH1 FBXL5 PJA1 ZBTB26 BIRC2 FBXL3 BCL6B KLHL4 KLHL1 FBXO44 KBTBD4 TRIM3 TRIM13 MNAT1 RNF34 DTX2 RCHY1 RNF168 TRAIP BCL6 PELI1 RNF111 DTX3L TRIM37 HECTD2 SOCS2 KLHL28 TRIM5 BFAR BTBD8 MARCHF8 BTRC ASB9 RNF182 FBXL14 ZBTB43 RNF141 RNF2 RNF180 ASB6 TRIM69 SPSB1 RNF130 BTBD9 ZBTB25 FBXO5 PCGF6 TRIM17 CBLB FBXL4 RNF151 PATZ1 ZBTB14 RAB40C CCNB1IP1 TRIM9 UBE4A TRIM2 MID1 TRIM24 SOCS5 CISH MARCHF2 RBX1 CBLL2 ZBTB6 CNOT4 KCTD1 CDC20 ARIH1 RNF20 ZBTB20 TRIM62 RNF6 NOSIP SKP2 ZFPL1 WWP2 UBE3D RNF24 FBXO7 KBTBD3 KCTD16 TNFAIP1 MARCHF5 KCTD6 SPSB2 ASB8 FBXO32 ASB7 KCTD13 ASB3 KCTD5 KLHL11 RNF38 SOCS6 SPSB4 SOCS4 PML PDZRN4 PPIL2 RNF10 KBTBD7 ANAPC11 PCGF5 RNF181 ZBTB12 FBXL8 RNF41 FBXO4 RNF175 SYVN1 MARCHF1 KLHL9 FBXO25 ZFAND6 KCTD9 RAB40A BMI1 MYLIP FBXL12 KLHL12 PCGF2 DZIP3 RNF113A FBXO8 WWP1 KLHL15 ZFAND3 RNF128 RHOBTB1 GAN ZNRF1 RNF185 RAPSN RNF167 TRIM39 ABTB1 OSTM1 RNF135 RNF11 FBXO24 BRCA1 TRIM28 MARCHF7 FBXO28 SPSB3 FBXO2 MDM4 TRIM27 RBBP6 STUB1 FBXO6 ZBTB1 RNF5 FBXO9 TRAF6 RNF40 RNF8 RNF125 TRIM31 PJA2 TRIM21 ZBTB24 KCNC1 RNF13 RNF7 ZBTB39 RABGEF1 UBR2 RNF138 LNX1 FBXW11 RNF166 RAB40B ZBTB48 ARIH2 RNF146 ENC1 KLHL31
Column: 41467_2022_29722_MOESM3_ESM.xlsx-Supplementary_Data_5-Unnamed_5
Caption: a modest overlap, indicating that loss of ERRα reprograms the insulin-responsive transcriptome (Supplementary Fig. **1**)  Supplementary Data 1

Paper: PMC9019090
